Paper: PMC3836790
Source: Rummagene, which extracts columns of genes from supplementary tables. Genes are given as human symbols even where the study used another organism, and not in the table's order.

Column: pone.0078326.s001.doc-0-Name
Caption: using Primer Express 3.0 (Applied Biosystems, Foster city, CA). Primer pairs are listed in **Table S1**  PCR primers for quantitative real-time PCR. (DOC)  Click here for additional data file
Genes (8): ADM, FGFR4, MMP14, PDGFA, FGF7, FGFR3, MMP16, FGF18
